Paper: PMC6789014
Source: Rummagene, which extracts columns of genes from supplementary tables. Genes are given as human symbols even where the study used another organism, and not in the table's order.

Column: 41598_2019_51205_MOESM8_ESM.xlsx-Cell_cycle_library-Gene_rankings_based_on_MAGeCK_MLE_gene_scores
Caption: the average gRNA fold-change in TH588-treated mutant cell pools compared to controls (Supplementary Data **1**)  Data file S1
Genes (967): ABRAXAS1 ACTR1A ACTR3 ACTR8 AHCTF1 AHR AJUBA AK1 AKAP8 ALMS1 ANAPC1 ANAPC10 ANAPC11 ANAPC13 ANAPC15 ANAPC16 ANAPC2 ANAPC4 ANAPC5 ANAPC7 ANK3 ANKLE2 ANKRD54 ANLN ANXA1 ANXA11 APBB1 APBB2 APC APP APPL1 APPL2 ARAP1 ARHGEF10 ARHGEF11 ARHGEF2 ARL2 ARL3 ARL8A ARL8B ASPM ASZ1 ATRIP AUNIP AVPI1 B9D2 BABAM1 BABAM2 BACH1 BAG6 BANP BARD1 BCAT1 BCCIP BCL2 BCL2L1 BECN1 BEX2 BIN3 BIRC5 BIRC6 BLCAP BLM BLZF1 BNIP2 BOD1 BOLL BORA BRCA1 BRCA2 BRCC3 BRD7 BRIP1 BTG4 BTRC BUB3 C10orf90 CAB39 CAB39L CABLES1 CABLES2 CACUL1 CALR CASP2 CASP8AP2 CATSPERZ CCAR1 CCDC87 CCNA1 CCNA2 CCNB1 CCNB1IP1 CCNB2 CCNB3 CCND1 CCND2 CCND3 CCNDBP1 CCNE1 CCNE2 CCNF CCNG1 CCNH CCNK CCNO CCNT1 CCNT2 CCNY CCP110 CCPG1 CD2AP CDC123 CDC14A CDC14B CDC16 CDC20 CDC23 CDC25A CDC25B CDC25C CDC27 CDC34 CDC45 CDC5L CDC6 CDC73 CDCA2 CDCA5 CDCA8 CDK2AP1 CDK5R1 CDK5RAP2 CDKN1A CDKN1B CDKN1C CDKN2A CDKN2B CDKN2C CDKN2D CDKN3 CDT1 CECR2 CENPA CENPE CENPF CENPH CENPI CENPK CENPL CENPM CENPN CENPO CENPP CENPQ CENPU CENPV CENPW CEP120 CEP135 CEP152 CEP162 CEP164 CEP250 CEP41 CEP43 CEP55 CEP57 CEP63 CEP70 CEP72 CEP76 CEP78 CETN2 CETN3 CFL1 CGREF1 CGRRF1 CHAF1A CHAF1B CHAMP1 CHD3 CHFR CHMP1A CHMP1B CHMP3 CHTF18 CHTF8 CIB1 CINP CKAP2 CKAP5 CLASP1 CLASP2 CLIP1 CLOCK CLSPN CLTC CLTCL1 CNTRL CNTROB COP1 CPAP CRADD CREBL2 CROCC CRYAA CSNK2B CTCFL CTDP1 CTNNB1 CUL1 CUL2 CUL3 CUL4A CUL4B CUL5 CUZD1 CXCL8 CYLD CYP26B1 DAXX DBF4 DBF4B DCLRE1A DCLRE1B DCTN1 DCTN2 DCTN3 DDB1 DDIAS DDX11 DDX4 DGKZ DHCR24 DHH DIAPH2 DICER1 DIS3L2 DLG1 DLGAP5 DMC1 DMTF1 DNA2 DNAAF11 DNAJC2 DNM2 DPEP3 DSCC1 DSN1 DST DTL DYNC1H1 DYNC1I2 DYNC1LI1 DYNLT1 DYNLT3 E2F2 E2F3 E2F4 E2F5 E2F6 E2F7 E2F8 E4F1 ECT2 EGFL6 EHMT2 EID1 EIF4E EIF4EBP1 EIF4G2 EIF4G3 EMD EML4 ENSA ERBIN ERCC2 ERCC3 ERCC4 ERCC6L EREG ERF ERH ESCO1 ESCO2 ESPL1 EVI5 EXO1 EYA1 EZH2 FAM111A FAM32A FANCA FANCD2 FANCG FANCI FANCM FASTKD4 FBXL15 FBXL7 FBXO31 FBXO43 FBXO5 FBXO6 FBXW11 FBXW5 FBXW7 FEN1 FKBP6 FOXM1 FOXN3 FOXO4 FSD1 FYRD1 FZR1 GADD45A GADD45GIP1 GAS1 GAS2 GAS2L1 GAS2L2 GAS2L3 GAS6 GAS7 GFI1 GFI1B GIGYF2 GINS1 GINS2 GINS4 GML GMNC GMNN GNAI1 GOLGA2 GORASP1 GORASP2 GPR132 GPS1 GPS2 GPSM2 GSPT1 GSPT2 GTPBP8 GTSE1 H1-8 H2AX H3C1 HACE1 HAUS1 HAUS2 HAUS3 HAUS4 HAUS5 HAUS6 HAUS7 HAUS8 HBP1 HCFC1 HDAC1 HDAC3 HDAC8 HELLS HEPACAM HEPACAM2 HGF HHEX HINFP HJURP HMG20B HMGA2 HORMAD1 HORMAD2 HRAS HSF1 HSP90AA1 HSPA2 HTRA2 HTT HUS1 HUS1B ID2 ID4 IFNG IKZF1 IL12A ILF3 INCENP ING1 ING2 ING4 INHA INHBA INO80 INSC INTS13 INTS3 INTS7 IQGAP3 IRF6 IST1 ITGB1 JAG2 JMY JTB KAT2B KATNA1 KATNB1 KCTD11 KDM8 KHDC3L KHDRBS1 KIF11 KIF13A KIF15 KIF18A KIF18B KIF20A KIF20B KIF22 KIF23 KIF25 KIF2A KIF2C KIF3B KIFC1 KIZ KLF11 KLHDC3 KLHL13 KLHL21 KLHL22 KLHL42 KLK10 KLLN KMT2E KMT5A KNL1 KNSTRN KNTC1 KPNA2 KRT18 LFNG LIG1 LIG4 LIN37 LIN54 LIN9 LLGL2 LMNA LRWD1 LSM10 LSM11 LZTS1 LZTS2 M1AP MAD1L1 MAD2L1 MAD2L1BP MAD2L2 MAEA MAEL MAGI2 MAP10 MAP4 MAP9 MAPRE1 MAPRE2 MAPRE3 MARF1 MARVELD1 MAU2 MBD4 MCIDAS MCM10 MCM2 MCM3 MCM4 MCM5 MCM6 MCM7 MCM8 MCMBP MCTS1 MDK MDM2 MEI1 MEIOB MEN1 MFN2 MIS12 MIS18A MIS18BP1 MITD1 MKI67 MLF1 MLH1 MLH3 MNAT1 MND1 MNS1 MPHOSPH6 MPHOSPH8 MPHOSPH9 MPLKIP MRE11 MRPL41 MSH2 MSH3 MSH4 MSH5 MSH6 MTBP MUC1 MYB MYBL2 MYC MYH10 MYH9 NABP1 NABP2 NAE1 NASP NBN NCAPD2 NCAPD3 NCAPG NCAPG2 NCAPH NCOR1 NDE1 NDEL1 NEDD1 NEDD9 NEXMIF NFATC1 NINL NIPBL NKX3-1 NOLC1 NOX5 NPAT NSL1 NSMCE2 NSUN2 NTMT1 NUDC NUF2 NUMA1 NUP107 NUP133 NUP160 NUP37 NUP43 NUP85 NUP98 NUSAP1 ODF2 OIP5 OPTN ORC1 ORC2 ORC3 ORC4 ORC5 ORC6 OSGIN2 OVOL1 P3H4 PA2G4 PAFAH1B1 PARD3 PARD3B PARD6A PARD6B PARD6G PBRM1 PCM1 PCNA PCNT PDCD2L PDCD6IP PDPN PDS5A PDS5B PELO PES1 PHF13 PHF8 PHGDH PIDD1 PIK3C3 PIN1 PINX1 PIWIL1 PIWIL2 PIWIL3 PIWIL4 PKD1 PKD2 PLAGL1 PLCB1 PLD6 PLK5 PMF1 PML PMS1 PMS2 PNPT1 POC5 POGZ POLA1 POLA2 POLD1 POLD2 POLD3 POLD4 POLE POLE2 PPAT PPM1A PPM1G PPP1CA PPP1CB PPP1CC PPP1R12A PPP1R12B PPP1R15A PPP1R1C PPP1R9B PPP2R2A PPP2R2D PPP2R5C PPP3CA PPP5C PPP6C PRC1 PRDM5 PRDM9 PRIM1 PRIM2 PRKAB1 PRKAB2 PRKAG1 PRKAG2 PRKAG3 PRKAR1A PRKAR2B PRNP PRR5 PSMA1 PSMA2 PSMA3 PSMA4 PSMA5 PSMA6 PSMA7 PSMA8 PSMB1 PSMB10 PSMB2 PSMB3 PSMB4 PSMB5 PSMB6 PSMB8 PSMB9 PSMC2 PSMC3 PSMC3IP PSMC4 PSMC5 PSMC6 PSMD1 PSMD10 PSMD11 PSMD12 PSMD13 PSMD14 PSMD2 PSMD3 PSMD4 PSMD5 PSMD6 PSMD7 PSMD8 PSMD9 PSME1 PSME3 PSME4 PSMF1 PSMG2 PSRC1 PTP4A1 PTPA PTPN11 PYHIN1 RAB11A RAB11B RAB11FIP3 RAB11FIP4 RAB1A RAB2A RAB35 RAB8A RABGAP1 RACGAP1 RAD1 RAD17 RAD21 RAD50 RAD51 RAD51B RAD51C RAD51D RAD54B RAD54L RAD9A RAD9B RALA RALB RAN RANBP2 RANGAP1 RASA1 RASSF1 RASSF2 RASSF4 RB1 RB1CC1 RBBP4 RBBP8 RBL1 RBM38 RCC1 RCC2 REC114 REC8 RFC1 RFC2 RFC3 RFC4 RFC5 RFWD3 RGCC RGS14 RGS2 RHNO1 RHOB RHOC RHOU RIF1 RINT1 RNF2 RNF212 RNF8 ROPN1B RPA1 RPA2 RPA3 RPA4 RPRM RRM2 RRS1 RSPH1 RUVBL1 SAC3D1 SACK1D SART1 SASS6 SBDS SDCCAG8 SEC13 SEH1L SENP5 SEPTIN11 SEPTIN9 SESN1 SESN2 SESN3 SETDB2 SF1 SFI1 SGO1 SGO2 SIAH1 SIAH2 SIN3A SIRT2 SIRT7 SKA1 SKA2 SKA3 SKIL SKP2 SLBP SLC26A8 SLC2A8 SMAD3 SMARCAD1 SMARCB1 SMC1A SMC1B SMC2 SMC3 SMC4 SMC5 SON SOX11 SOX2 SOX4 SPAG5 SPART SPAST SPC24 SPC25 SPDL1 SPDYA SPDYC SPECC1L SPICE1 SPIN1 SPIRE1 SPIRE2 SPO11 SPTBN1 SSNA1 STAG2 STAG3 STAMBP STARD9 STEAP3 STMN1 STRA8 SUGT1 SUN2 SUPT5H SUV39H1 SUV39H2 SYCE1 SYCE1L SYCE2 SYCE3 SYCP1 SYCP3 TACC1 TACC2 TACC3 TADA2A TADA3 TCF3 TCF7L2 TDRD1 TDRD9 TENT4A TENT4B TERF1 TERF2 TET2 TEX11 TEX15 TFDP1 TFDP2 TFDP3 TGFB1 TGFB2 THAP1 THAP5 THBS1 TICRR TIMELESS TIPIN TIPRL TMEM250 TMPRSS11A TNKS TOP2A TOP2B TOP3A TP53 TP53BP2 TP53INP1 TP63 TP73 TPD52L1 TPX2 TRIAP1 TRIM21 TRIM71 TRIP13 TRNP1 TSC1 TSC2 TSG101 TSPYL2 TTC19 TTYH1 TUBA1A TUBA4A TUBB TUBB1 TUBB3 TUBB4A TUBB4B TUBE1 TUBG1 TUBG2 TUBGCP2 TUBGCP3 TUBGCP4 TUBGCP5 TUBGCP6 TUSC2 TXLNG TXNIP TXNL4A TXNL4B UBA3 UBE2B UBE2C UBE2D1 UBE2E1 UBE2I UBR2 UHRF1 UHRF2 UIMC1 UPF1 URGCP USH1C USO1 USP16 USP2 USP22 USP28 USP3 USP33 USP37 USP39 USP44 USP8 UTP14C VASH1 VCPIP1 VPS4A VPS4B WAC WAPL WASL WBP2NL WNT10B WNT9A WTAP XPC XPO1 XRCC2 YEATS4 YWHAG ZFP42 ZFYVE26 ZMYND11 ZNF318 ZNF830 ZNRD2 ZW10 ZWILCH ZWINT

Column: 41598_2019_51205_MOESM8_ESM.xlsx-Kinase_library-Gene
Caption: the average gRNA fold-change in TH588-treated mutant cell pools compared to controls (Supplementary Data **1**)  Data file S1
Genes (506): AAK1 ABL1 ABL2 ACVR1 ACVR1B ACVR1C ACVR2A ACVR2B ACVRL1 ADCK1 ADCK2 ADCK5 AKT1 AKT2 AKT3 ALK ALPK1 ALPK2 ALPK3 AMHR2 ANKK1 ARAF ATM ATR AURKA AURKB AURKC AXL BCKDK BCR BLK BMP2K BMPR1A BMPR1B BMPR2 BMX BRAF BRD2 BRD3 BRD4 BRDT BRSK1 BRSK2 BTK BUB1 BUB1B CAMK1 CAMK1D CAMK1G CAMK2A CAMK2B CAMK2D CAMK2G CAMK4 CAMKK1 CAMKK2 CAMKV CASK CDC42BPA CDC42BPB CDC42BPG CDC7 CDK1 CDK10 CDK11A CDK12 CDK13 CDK14 CDK15 CDK16 CDK17 CDK18 CDK19 CDK2 CDK20 CDK3 CDK4 CDK5 CDK6 CDK7 CDK8 CDK9 CDKL1 CDKL2 CDKL3 CDKL4 CDKL5 CHEK1 CHEK2 CHUK CILK1 CIT CLK1 CLK2 CLK3 CLK4 COQ8A COQ8B CSF1R CSK CSNK1A1 CSNK1A1L CSNK1D CSNK1E CSNK1G1 CSNK1G2 CSNK1G3 CSNK2A1 CSNK2A2 DAPK1 DAPK2 DAPK3 DCLK1 DCLK2 DCLK3 DDR1 DDR2 DMPK DSTYK DYRK1A DYRK1B DYRK2 DYRK3 DYRK4 EEF2K EGFR EIF2AK1 EIF2AK2 EIF2AK3 EIF2AK4 EPHA1 EPHA10 EPHA2 EPHA3 EPHA4 EPHA5 EPHA6 EPHA7 EPHA8 EPHB1 EPHB2 EPHB3 EPHB4 EPHB6 ERBB2 ERBB3 ERBB4 ERN1 ERN2 FASTK FER FES FGFR1 FGFR2 FGFR3 FGFR4 FGR FLT1 FLT3 FLT4 FRK FYN GAK GRK1 GRK2 GRK3 GRK4 GRK5 GRK6 GRK7 GSK3A GSK3B GUCY2C GUCY2D HASPIN HCK HIPK1 HIPK2 HIPK3 HIPK4 HSPB8 HUNK IGF1R IKBKB IKBKE ILK INSR INSRR IRAK1 IRAK2 IRAK3 IRAK4 ITK JAK1 JAK2 JAK3 KALRN KDR KIT KSR1 KSR2 LATS1 LATS2 LCK LIMK1 LIMK2 LMTK1 LMTK2 LMTK3 LRRK1 LRRK2 LTK LYN MAK MAP2K1 MAP2K2 MAP2K3 MAP2K4 MAP2K5 MAP2K6 MAP2K7 MAP3K1 MAP3K10 MAP3K11 MAP3K12 MAP3K13 MAP3K14 MAP3K15 MAP3K19 MAP3K2 MAP3K20 MAP3K3 MAP3K4 MAP3K5 MAP3K6 MAP3K7 MAP3K8 MAP3K9 MAP4K1 MAP4K2 MAP4K3 MAP4K4 MAP4K5 MAPK1 MAPK10 MAPK11 MAPK12 MAPK13 MAPK14 MAPK15 MAPK3 MAPK4 MAPK6 MAPK7 MAPK8 MAPK9 MAPKAPK2 MAPKAPK3 MAPKAPK5 MARK1 MARK2 MARK3 MARK4 MAST1 MAST2 MAST3 MAST4 MASTL MATK MELK MERTK MET MINK1 MKNK1 MKNK2 MLKL MOK MOS MST1R MTOR MUSK MYLK MYLK2 MYLK3 MYLK4 MYO3A MYO3B NEK1 NEK10 NEK11 NEK2 NEK3 NEK4 NEK5 NEK6 NEK7 NEK8 NEK9 NLK NPR1 NPR2 NRBP1 NRBP2 NRK NTRK1 NTRK2 NTRK3 NUAK1 NUAK2 OBSCN OXSR1 PAK1 PAK2 PAK3 PAK4 PAK5 PAK6 PASK PBK PDGFRA PDGFRB PDIK1L PDK1 PDK2 PDK3 PDK4 PDPK1 PEAK1 PHKG1 PHKG2 PIK3R4 PIM1 PIM2 PIM3 PINK1 PKDCC PKMYT1 PKN1 PKN2 PKN3 PLK1 PLK2 PLK3 PLK4 PNCK POMK PRAG1 PRKAA1 PRKAA2 PRKACA PRKACB PRKACG PRKCA PRKCB PRKCD PRKCE PRKCG PRKCH PRKCI PRKCQ PRKCZ PRKD1 PRKD2 PRKD3 PRKDC PRKG1 PRKG2 PRKX PRP4K PSKH1 PTK2 PTK2B PTK6 PTK7 PXK RAF1 RET RIOK1 RIOK2 RIOK3 RIPK1 RIPK2 RIPK3 RIPK4 RNASEL ROCK1 ROCK2 ROR1 ROR2 ROS1 RPS6KA1 RPS6KA2 RPS6KA3 RPS6KA4 RPS6KA5 RPS6KA6 RPS6KB1 RPS6KB2 RPS6KC1 RPS6KL1 RSKR RYK SBK1 SBK2 SCYL1 SCYL2 SCYL3 SGK1 SGK2 SGK3 SIK1 SIK2 SIK3 SLK SMG1 SNRK SPEG SRC SRMS SRPK1 SRPK2 SRPK3 STK10 STK11 STK16 STK17A STK17B STK24 STK25 STK26 STK3 STK31 STK32A STK32B STK32C STK33 STK35 STK36 STK38 STK38L STK39 STK4 STK40 STKLD1 STRADA STRADB STYK1 SYK TAF1 TAF1L TAOK1 TAOK2 TAOK3 TBCK TBK1 TEC TEK TESK1 TESK2 TEX14 TGFBR1 TGFBR2 TIE1 TLK1 TLK2 TNIK TNK1 TNK2 TNNI3K TP53RK TRIB1 TRIB2 TRIB3 TRIM24 TRIM28 TRIM33 TRIO TRPM6 TRPM7 TRRAP TSSK3 TSSK4 TSSK6 TTBK1 TTBK2 TTK TTN TXK TYK2 TYRO3 UHMK1 ULK1 ULK2 ULK3 ULK4 VRK1 VRK2 VRK3 WEE1 WHR1 WNK1 WNK2 WNK3 WNK4 YES1 ZAP70
